Paper: PMC9338864
Source: Rummagene, which extracts columns of genes from supplementary tables. Genes are given as human symbols even where the study used another organism, and not in the table's order.

Column: 4336870.f1.docx-2-Gene
Caption: Supplementary Table 1: primers used for qRT–PCR. Supplementary Table 2: basic information of active compounds of DHI. Supplementary Table 3: degree and betweenness of key targets. Supplementary Table 4: results of the molecular docking experiment. Supplementary Table 5: the binding energy data of molecular docking. Supplementary Figure 1: proposed pathways that can be modulated by DHI  Click here for additional data file
Genes (21): AKT1 CASP3 CCL2 CTNNB1 CXCL8 CYCS EGFR FGF2 FOS HIF1A HMOX1 ICAM1 IL1B JUN MMP2 MMP9 MYC PPARG PTGS2 STAT3 TP53
